Gene lists read by software from the paper's tables and supplementary files (Rummagene). Names were converted to human gene symbols, whatever the organism studied; row order is not kept.

Genes (72): HMGCR, ACOX1, MREG, CCNB2, KRT17, CD81, MAP4K4, PDGFRA, CNFN, TGM1, IL1B, TNFRSF9, FGFBP1, GGH, UCK2, IL36RN, CD36, STAT3, IL22, XPC, FABP7, IL36G, IL18, MCC, LPCAT3, CCNB1, IL36B, ALOX12B, GM2A, IL36A, GDPD3, PLA2G3, PDGFC, GSPT1, MVD, SPRR1B, TACC1, S100A9, KRT16, FDPS, CRABP2, IL23A, MAPK13, SQLE, IL17A, ACP3, CCDC50, S100A16, GAS7, CAT, KRT6B, RBL2, HADHB, KRT75, BDH1, LDLR, EHF, CDKN1C, FDFT1, ATP10B, ATP12A, CCNG1, EPS8, TGM3, S100A8, CYP51A1, DUSP3, ABCC3, LSS, ACADVL, ARL8B, EPS15
Column: ijms-22-07354.nxml--Unnamed_0
Caption: uptake of long-chain fatty acids via upregulation of CD36 and fatty acid β-oxidation [60] (**Table 2**)  PPARδ target genes and associated pathways in keratinocytesLASS6EGFRDCNTGFBR2PDK4RBL2SERINC1

Genes (31): KRT15, KLF6, GPD1L, LFNG, GAB2, EID1, PDK1, FABP5, HAS3, REEP5, MMP9, RHOC, SOD2, IL1R1, PIK3IP1, HMGCS1, OSR2, MTCP1, AKR1B1, RAI14, LIFR, NENF, FXR1, PRKAB2, TTC3, TGFBR3, CHPT1, DUSP3, FBLN1, AXL, CIDEA
Column: ijms-22-07354.nxml--Upregulated
Caption: uptake of long-chain fatty acids via upregulation of CD36 and fatty acid β-oxidation [60] (**Table 2**)  PPARδ target genes and associated pathways in keratinocytesLASS6EGFRDCNTGFBR2PDK4RBL2SERINC1

Genes (7): PDK4, SERINC1, CERS6, DCN, RBL2, TGFBR2, EGFR
Column: ijms-22-07354.nxml--Downregulated
Caption: uptake of long-chain fatty acids via upregulation of CD36 and fatty acid β-oxidation [60] (**Table 2**)  PPARδ target genes and associated pathways in keratinocytesLASS6EGFRDCNTGFBR2PDK4RBL2SERINC1

Paper: PMC8303290
